Paper: PMC12852832
Gene lists read by software from the paper's tables and supplementary files (Rummagene). Names were converted to human gene symbols, whatever the organism studied; row order is not kept.

Column: 41598_2025_33878_MOESM1_ESM.docx-1-Gene_name
Genes (10): C12orf57, DPM3, GAPDH, MT-CO1, MT-ND2, RPS21, RPSA2, TMEM238, TRIM74, UBC

Column: 41598_2025_33878_MOESM1_ESM.docx-1-Ensembl_ID
Genes (9): C12orf57, DPM3, GAPDH, MZT2B, RPS21, RPSA2, TMEM238, TRIM74, UBC

Column: 41598_2025_33878_MOESM1_ESM.docx-2-DESeq2_LV_EdgeR
Genes (59): ABLIM3, ANTKMT, BBOF1, C12orf57, CALD1, CCDC85B, CDC42BPA, CFAP161, CLU, CTDSPL, DNPH1, DOK7, DPM3, F13A1, FSTL1, GP1BA, HEMGN, HES4, IGF2BP2, ITGB3, ITSN1, JSRP1, MAP1A, MMRN1, MPIG6B, MT-ATP6, MT-ATP8, MT-CO1, MT-CYB, MT-ND1, MT-ND2, MT-ND4, MT-ND4L, MT-ND5, MYL9, MYLK, MZT2B, NICOL1, PDF, PPBP, PRKAR2B, PRR22, RAB43, RPS21, RPSA2, SH3BGRL2, SLC33A2, SNX32, SPARC, TMEM121, TMEM160, TMEM238, TMEM40, TPGS1, TREML1, TRIM74, TUBB1, VIL1, YDJC

Column: 41598_2025_33878_MOESM1_ESM.docx-2-DESeq2; 41598_2025_33878_MOESM1_ESM.docx-3-DESeq2
Genes (34): ABCA9, ABCC4, ANKDD1B, APBB2, BEND2, CALHM5, CFL2, COL24A1, COL5A2, DLGAP5, DNAH12, EFEMP2, ERMN, ETV5, KRTCAP3, LRFN2, MAGI3, MPPED2, NBEAL1, OPHN1, PARD3, PF4V1, PLD1, PLS1, PTX4, PXDNL, RGPD3, RPL26, RPS27A, SELP, STK33, SUN3, UFSP1, ZNF462

Column: 41598_2025_33878_MOESM1_ESM.docx-3-DESeq2_LV_EdgeR
Genes (58): ABLIM3, ANTKMT, BBOF1, C12orf57, CALD1, CCDC85B, CDC42BPA, CFAP161, CLU, CTDSPL, DNPH1, DOK7, DPM3, F13A1, FSTL1, GP1BA, HEMGN, HES4, IGF2BP2, ITGB3, ITSN1, JSRP1, MAP1A, MMRN1, MPIG6B, MT-ATP6, MT-ATP8, MT-CO1, MT-CYB, MT-ND1, MT-ND2, MT-ND4, MT-ND4L, MT-ND5, MYL9, MYLK, MZT2B, NICOL1, PDF, PPBP, PRKAR2B, PRR22, RAB43, RPS21, SH3BGRL2, SLC33A2, SNX32, SPARC, TMEM121, TMEM160, TMEM238, TMEM40, TPGS1, TREML1, TRIM74, TUBB1, VIL1, YDJC

Column: 41598_2025_33878_MOESM1_ESM.docx-3-DESeq2_EdgeR
Genes (68): ACSBG1, ARHGEF12, BCAS1, C1orf122, CACNB4, CENPQ, COL13A1, COMMD6, COPS9, COX7B, COX7C, DDIAS, DLEU7, DPH5, DST, EEF1B2, EEF1E1, EGR1, EPS8L1, FAXDC2, FLT3, G0S2, HGD, ITGB5, KIF15, METTL27, MRPL12, NBL1, OSM, PBX1, PFDN5, PLEKHA5, PMAIP1, POLR2K, PTX3, PYURF, REX1BD, RPL22L1, RPL23, RPL27, RPL31, RPL34, RPL35, RPL41, RPL7, RPL9, RPS15A, RPS24, RPS29, RPS3A, RPS7, RPS9, RSL24D1, SCT, SELENOH, SIK1, SPOCD1, SYTL4, THBS1, TIMM8B, TMA7, TMEM158, TOMM7, TPT1, UQCRQ, WWTR1, YY2, ZNF497

Column: 41598_2025_33878_MOESM1_ESM.docx-3-LV
Genes (33): ACTL10, AKR1E2, AMN, CALHM6, CAVIN1, CLBA1, DLGAP3, DNASE1L2, DVL1, ENAM, EVA1B, FBXL15, GADD45G, GPR25, HES6, IER5L, KCNN3, LRRC24, MRPL23, MST1, MTSS2, NEO1, PDXP, PGM5, RAC3, RASSF7, SCO2, SOCS1, THEM5, TLR9, TMEM200B, ZNF771, ZNF837

Column: 41598_2025_33878_MOESM1_ESM.docx-3-EdgeR
Genes (41): ANKS1B, BCL2L15, C8orf88, CD69, CDK15, COX6C, DNAH8, EGR2, EGR3, FLT1, FOSB, FSD1L, GPLD1, GPRC5C, HLF, HMGN5, HSPA2, IGF1, IL17RE, INHBA, KCNK5, KHDC1, LDHB, LRRC43, MYH10, NEIL3, PDE3A, RAD51AP1, ROMO1, SLC27A5, SMKR1, SNTG2, SOX5, SOX6, SRGAP1, TJP2, TMEM163, TNFRSF21, TSNAXIP1, ZNF132, ZNF564

Column: 41598_2025_33878_MOESM1_ESM.docx-8-Gene; 41598_2025_33878_MOESM1_ESM.docx-9-Gene
Genes (10): C12orf57, DPM3, MT-CO1, MT-ND2, MZT2B, RPS21, RPSA2, TMEM238, TRIM74, UBC

Column: 41598_2025_33878_MOESM1_ESM.docx-11-Biomarker
Genes (6): C12orf57, DSPP, RPS21, RPSA2, TMEM238, UBC
